Paper: PMC3150446
Gene lists read by software from the paper's tables and supplementary files (Rummagene). Names were converted to human gene symbols, whatever the organism studied; row order is not kept.

Column: pgen.1002197.s016.xls-SupplementalTableTraitSNPsTrans-HGNCName
Caption: also ran an analysis where we had relaxed the FDR for trans-eQTLs to 0.50 (**Table S7**)  Detected trans-eQTLs (FDR 0.50) for 1,167 trait-associated SNPs.(XLS)  Click here for additional data file
Genes (444): ZKSCAN2 MCUR1 KBTBD11 BATF2 PEMT BTN3A2 RHEX ABCC3 PCDH1 DLG2 SLC32A1 MTURN GRINA TUBG1 TES TESC RO60 NDUFV3 FAM194C CYP3A43 CYTL1 VAMP5 ORC6 INVS SMOX SLC38A2 CTDSPL ALAS2 MGLL ARF1 DEFA4 CFAP161 FGF12 TTYH3 ATF6 RAP2A BYSL H4C6 BABAM1 ZIM2 CMTM5 AKT3 THBS1 MMP15 GPR142 AQP9 AGFG1 ADHFE1 SLAMF1 UBE2D3 OR5T2 ESAM PRSS55 PDCD10 COMTD1 CD79A IL17RE UNC13D GATA1 KLK11 STAT1 ANO7 TMEM86B BPTF GATAD2A CGNL1 ARID4B COL15A1 ITGA2B RCC2 SH2D7 PLAAT1 DNAJA1 PPIP5K1 SUGT1 PYHIN1 UST SHANK2 ADGRG3 VWCE PTPRD MTDH LAG3 TNN BMP1 AOAH CLEC9A SAMD14 PTGS1 EIF3K TSPAN9 FRG1 ACSS3 MTF2 RAB3IL1 GAS7 ERAP2 ALDH3A2 CHMP4A ZNF718 MOXD1 NFS1 GRB2 LEF1 MMRN1 SELPLG NCAM1 ERRFI1 LIMS1 F13A1 SALL3 HBEGF DDR1 TEX30 NFATC1 PRDM10 PKD2L2 THSD7A ITGB5 ZNFX1 C14orf39 FBXW7 FAM3A GPR26 PSMF1 NEK11 SPRING1 TSPAN33 SYTL2 OAF EXO5 ALDH1A3 TXLNA CENPT CCL2 AMD1 ARHGAP30 ATP4A CYB5R4 DRD3 HAS2 XRCC6 OCLN LHFPL6 VDR OR4K15 SNRNP40 CRISPLD1 PLEKHF1 KCTD5 RAB4B CYSLTR1 APOB KRT1 ATP5F1D EHMT2 ZFX IL6 LY86 SP110 SNX11 DNAAF9 RBPMS2 ACSL5 PITHD1 CCL5 CLDN5 ISL1 GNG11 AKAP9 PDLIM1 GBP2 GIMAP7 ATP2B4 C4BPA PLCB3 PPP2R2B UBAC1 MSRB3 NRCAM MRPL15 CD79B PLEKHG1 DENND2B MATK C19orf33 MRPL52 ITLN1 GMNN TXNDC12 MYL9 FAAP20 NMRK1 PLA2G5 CD86 ACP5 TFG MBOAT2 RPL3L VWF PPP2R3A TBC1D5 ZBTB38 LDLR GFPT2 GRIPAP1 BCAM NR4A2 C19orf12 HMGN4 UBTF GNB5 NSD2 ADIPOR1 PPP1R16B CMSS1 OAS1 MEF2C TGFBR2 TAB1 CRYM KPTN CNBP PDZK1IP1 KRT18 HSD17B2 PHKB DLGAP4 CTTN MYOC ERG GAR1 MYF5 PLA2G1B ZNHIT6 ITPRIPL2 TXNRD2 RRAD HTRA2 BTN1A1 ENOX2 PRDM4 VCL CEP126 ANKRD27 SDHAF3 PLA2G4E FHDC1 LYLDT1 KCNH2 TMEM154 CLEC10A ARHGAP9 ELOVL4 WDR6 TEX14 CLDN10 DSCC1 NLRP12 CFAP65 CPED1 TPM1 COA8 SLC20A1 RIPPLY1 MFN1 CHLSN EZH2 BRINP3 GNAL PROM2 ATR CLDN1 LRP5 ZNF93 NRDC RUFY3 CSH1 PSPH GALT HACD1 ATL1 MAPK10 CFL1 SLC2A13 STAT3 CSF2RA C9orf78 TRA2A KCNF1 ADAT1 AIFM1 RGS4 IFI16 FAM13C GNL3L MICAL2 CALD1 ADGRG1 NFKB1 HAGH MAP2K3 SKP2 CBX8 MRPL46 PTPN2 CHRNA9 RBP5 UBE2L6 NCALD CYB561 PGLYRP4 CNTF OR52L1 RNF113A LRRC3 HLA-DOB HMGB3 OR1J1 LPXN PDIK1L BANP PRDX2 TPD52L2 PLVAP TGFBR3 GSDMB FCRLA MRPL9 UGP2 NARS2 CHKB SOX5 BIRC3 GPIHBP1 CIMAP1B FCGBP ANXA5 ADNP2 FAXDC2 CXorf38 PPP1R36 GALNT13 SPATA13 TIRAP TRIM58 NDUFS1 PARVB MME RAB8B BICC1 DCT ZNF524 MS4A10 OR2S2 CEP44 MIXL1 GCNT2 GUCD1 HSPA1B RHBDL3 KREMEN2 CLDN18 CYP2A7 CARNS1 SREK1IP1 RAD51C OSR1 PRDX6 RNF19A MAD1L1 PRDM2 GUCY1A1 CCDC90B ARL4D FSTL1 E2F5 DNAJB1 KRT19 KCNN3 MLLT10 ZNF549 TPGS2 DHRS9 HMBS GNRHR IL10 INMT SLC38A5 CFB MED12L POLG KIT GP9 BACH2 MFNG PDXDC1 MIEF2 CEP85L MFSD6 DEFB119 DHX40 ZNF226 CTNNA1 SEC14L5 ALDH8A1 FYN R3HDM2 NTAQ1 PARP8 SPTBN4 RAP1GAP ACOX1 C18orf32 PTMS PLTP TM4SF1 PRDM1 FEN1 BCHE BIN3 QTMAN EZR SLC6A8 PJVK RARRES1 FGA KBTBD12 MAPK4 PPARGC1B GPLD1 WDR86 JAK2 ADAR ASMTL ITPKB RPTN PPBP DDX31 MYL4 C2orf81 SYCP2 ELF4 KCTD12

Column: pgen.1002197.s012.xls-TraitSNPsCiseQTLsFDR0_05PrimerP-Offical_HGNC_Gene_Name
Caption: expression of 679 different transcripts, representing 538 genes (Figure 1, Table 1, Figure S2, **Table S3**)  Detected cis-eQTLs (FDR 0.05) for 1,167 trait-associated SNPs.(XLS)  Click here for additional data file
Genes (401): HLA-DOA NECTIN2 CD40 PUS10 AK3 RNLS ELAVL1 RUNDC3A PLOD1 MEGF9 SRPRB ITGAX SETD9 SLC22A4 ADAM19 TNNC2 PSMB9 BYSL HSPA1B EIF2S2 ZNF346 PGM1 IRF5 ZRANB1 FBXO7 NFATC3 CDC123 VPS13C CEP85L THEM4 SCMH1 MAK IKZF1 SURF6 TUBB3 SURF1 SLCO1B1 PEAK3 PRAM1 RFFL ZNF493 CTBP1 OASL NUDT5 PSMA4 C5 ITLN1 SERINC3 PRRG4 VARS2 C12orf43 CAST EDEM2 LY9 PRNP OTX1 CD6 HSD17B8 PFKFB3 DYNC2I1 PHF19 ITIH4 CHRNB1 HERC2 SPCS1 HIP1 BTN3A2 MGAT1 PTCH1 KLK15 TAGLN TMEM258 SLC7A8 CSK AFG2B WFS1 TAP2 FAM13A PADI6 ZNF668 SLC22A5 CSAD CD226 GPX3 TPM1 MAX HBZ CARMIL1 DNAJC19 PCCB NFE2 SLC67A1 C19orf33 CNPPD1 MED22 ACYP1 SFXN2 GABBR1 GATM ALDH2 CTSH ITK HLA-DOB PRKD2 OR10J5 TYMP IL6R SLC35D1 TRAF1 TRIM10 ATXN3 SIRPA HLA-G ADGRV1 PCED1B TLE4 SIRPB1 GPATCH1 TNFSF12 WLS MTMR3 LPA TNK2 CWF19L1 HSD3B7 BTG2 STX4 ICAM4 HBM HLA-A SMUG1 FCGR2B DUSP23 EXOC2 SULT1A1 NUCKS1 HLA-DPB1 HLA-DPA1 MACO1 RHD TAPBP TMEM86B MTMR9 SIRPG ACADM FAM234A LRP3 TMEM116 LNPEP AVIL SP140 DEF6 MPG EIF2B2 ORMDL3 SCAMP2 HROB DCAKD MAP2K5 EPHB4 SLC61A1 GCDH CEP250 ELAPOR1 RAB29 IL18R1 RETREG2 E2F3 RMC1 BLK RUVBL1 BCKDK PLCH2 CR1 STK39 TANGO6 POLR2A MOSPD3 BRI3 AGER RNF135 CYLD AKAP11 RAC2 TRIM27 LPL METTL13 TMEM80 PFDN5 CALM3 NPRL3 TSPO NSFL1C DGKD ICA1L HBQ1 NOD2 HEXD COX5A SLC25A37 ZFP90 CD244 CEP63 MLH3 FCGR2A MMEL1 TNS1 MADD SBK1 POC1B DEXI ITPR3 ATP2B1 PPP6R3 AP3D1 PACSIN2 TMEM184B FAM117B BORCS7 PSRC1 PLEKHM1 TNF LTBR VPS9D1 CLCN6 PVR ATG16L1 U2AF1 ANKRD35 LSM2 GNA12 BARD1 NEU1 SYN2 TSEN15 SPP1 IL12RB2 SKAP2 CNOT1 TRIM38 DOCK7 HLA-DRA EIF6 ZMIZ1 ULK3 HMGN4 TMEM9 DYM RFC4 SLC1A5 ZNF689 TMEM176B PRRC2A H4C8 SULT1A2 FBLN5 CCR3 PPP1R14A BST1 AIF1 TMEM176A C1QTNF6 GSDMB CSNK1E PGD UQCC1 IL1R2 NCAPD2 GLG1 LRRN4 MLEC MFN2 TH TUFM HEXIM2 MRS2 DPEP2 FADS2 SF1 ATP13A1 RAB3IL1 TSFM GNL3 TCF25 ERAP2 NLRP3 ATP23 SUOX SF3A1 FBXL5 TMEM92 TNFRSF14 ZFP57 PDHB HFE CTPS1 ACKR1 ARHGEF3 CST3 MAU2 NCOA4 GNGT2 ANXA6 ORM1 HOXB2 FKRP HK1 MON1B PDLIM5 VKORC1 LIG3 DDAH2 GPR84 PADI4 ZNF76 NMT1 TNFSF8 SPG7 CLEC2B FADS3 GAB2 TBCE MTFP1 MMAB DPEP3 PPARD UIMC1 UTP23 PRXL2B UBASH3A COLGALT2 MCTP1 PIK3CG NSF MAFF RAD50 RPL6 HLA-B FAR1 FADS1 ARL3 MRPS6 ETS2 TNPO3 MICB DKK1 STAT2 SP110 DBNDD1 CDKN1A CRLS1 LAT RIOK3 SMARCA4 PGGHG LACTB RCC2 SPI1 LCAT IL18RAP IREB2 TFRC NPPA BNIP1 HERPUD1 ARSA RIPK2 CREBRF ANTXR2 ST6GAL1 TRMO RFWD3 CD5 DCTN5 ANAPC13 GATAD2A TPCN2 DUS2 TULP2 OSBPL1A MLKL NT5C2 SLC15A4 FARSA TAGAP CD52 HLA-DRB5 KCTD10 PRDX2 CA11 CSTPP1 TRIP11 CHURC1 POLR1H SIDT2 PRSS16 CETP NUDT3 SLC2A9 RASGEF1A STAT3

Column: pgen.1002197.s011.xls-SupplementalTableHap300TranseQT-HGNCName
Caption: blood expression data of 1,469 unrelated individuals, are provided in Table 1, Table S1, **Table S2**  Detected trans-eQTLs (FDR 0.05) for all common SNPs.(XLS)  Click here for additional data file
Genes (150): TGFBR2 GUCY1A1 CHSY1 ITGA2B ZSCAN18 FAXDC2 CNPPD1 PRDX6 MCUR1 HNRNPH1 SLC38A5 DECR2 ZNF627 CMTM4 SPTBN4 GMPR OR2AG1 CREB1 SEC14L5 ACAA1 H3C10 MGLL CTTN MCEMP1 TPM1 CLDN1 TFG PTDSS1 APH1B GHRHR PWP1 GSDMB SAT1 ITIH1 GNG11 RNF10 KREMEN1 GUCD1 PTMS IGF2R TSPAN33 PF4V1 KCTD12 PTGS1 LHX6 CTDSP2 KCTD5 KRT19 XRCC6 MRPL4 TPD52L2 PLOD3 DTNA SLC4A1 CALD1 UBXN6 SHCBP1 KIT WDR37 EXOG KCNJ15 ZNF45 MLH3 TGM3 TMEM63B CYP26A1 RETREG2 ALG8 KREMEN2 DCAF12 ZNF630 DEFB131A SLPI GNL3L AOAH ATIC PPBP AVP MAP2K3 PRDM2 CCM2 ITGB5 PTGDS GP9 PARVB IRF6 GK2 ST6GALNAC4 CIDEA DYNLRB2 ZNF83 ESAM CD14 OAS1 SHB LEF1 TSPAN9 MTURN VWF IL37 SYT11 SELPLG DRD3 NDUFS1 PRDM6 DUSP22 SAMD14 C19orf33 YIPF7 GAST POLR2F CTDSPL ERG EMCN JADE1 C4BPA MYL4 LIMS1 RASSF9 F13A1 TXNDC12 LCN2 DPEP3 MAP10 GUK1 MANSC1 DMTN GLDN DCAF6 BTN3A1 AIF1 ZNF93 ZNF671 ENOX2 CACYBP CMTM5 RHOQ GFRAL MMRN1 SPMIP6 KIAA0319L SLC6A8 TMEM154 ARID4B SYNE2 LY86 FNTA GATA1 PDLIM1 VWCE

Column: pgen.1002197.s017.xls-Sheet1-Gene
Caption: 130 different trans-eQTLs (each of these with a nominal p<1.0×10−5 in the monocyte data, **Table S8**)  Replicated trans-eQTLs in monocyte eQTL dataset.(XLS)  Click here for additional data file
Genes (35): CMTM5 TSPAN33 PTGS1 HOMER2 ITGB5 TPM1 KREMEN2 BEND4 F13A1 CTTN GUCY1A1 PPBP VWF RBPMS2 PRDX6 PTCRA ERG GNG11 SAMD14 SEC14L5 MMRN1 PARVB KIT CTDSPL GP9 NDUFS1 MGLL LIMS1 AOAH TSPAN9 CALD1 THBS1 ITGA2B DRD3 PDLIM1

Column: pgen.1002197.s019.xls-eQTLsFDR0_05-Liver_Muscle_SAT_V-Offical_HGNC_Gene_Name
Caption: non-blood tissues (subcutaneous adipose, visceral adipose, liver and muscle, Figure S5, Table S9 and **S10**)  Replicated trans-eQTLs in subcutaneous adipose, visceral adipose, muscle and liver datasets.(XLS)  Click here for additional data file
Genes (5): KCTD12 AOAH KIT GRB2 BEND4

Column: pgen.1002197.s013.xls-SupplementalTableTraitSNPsTrans-HGNCName
Caption: Table S3. 67 (5.7%) SNPs were trans-acting on 130 different transcripts, representing 113 genes (**Table S4**)  Detected trans-eQTLs (FDR 0.05) for 1,167 trait-associated SNPs.(XLS)  Click here for additional data file
Genes (87): KRT1 DRD3 UBAC1 CFL1 ITGB5 MTURN TPD52L2 CEP85L KREMEN2 GNG11 MCUR1 RBPMS2 NDUFS1 LEF1 NRDC TSPAN33 RAB4B PDZK1IP1 CLDN1 KRT19 LY86 SLC38A5 PRDX6 CFB TAB1 GRINA OAF MMRN1 CARNS1 ADGRG3 PARVB C19orf33 MGLL EZR CLEC10A AOAH RARRES1 PDLIM1 PITHD1 IL17RE EIF3K XRCC6 TMEM154 OSR1 PSMF1 KCTD12 LIMS1 SEC14L5 CMTM5 GRB2 CALD1 ZNF549 NCALD ERG ARHGAP30 PTMS RPL3L AMD1 CCL2 TPM1 SLC2A13 SLC6A8 THBS1 GUCY1A1 PRDM2 VWF GP9 COL15A1 CTTN KIT GSDMB GAR1 TMEM86B PPBP VWCE TSPAN9 CTDSPL SAMD14 OAS1 F13A1 PTGS1 C4BPA MYL4 TFG MAP2K3 ORC6 ATP5F1D
